Paper: PMC11591951
Gene lists read by software from the paper's tables and supplementary files (Rummagene). Names were converted to human gene symbols, whatever the organism studied; row order is not kept.

Column: biology-13-00849.nxml-Table_1-Protein
Genes (7): ADAM12, CCN1, FLRT2, MAP1B, MYLK, SLIT2, VNN1

Column: biology-13-00849.nxml-Table_2-Gene
Genes (8): ADAM12, CCN1, FLRT2, MAP1B, MYLK, SLIT2, TUBA1A, VNN1
